Gene lists read by software from the paper's tables and supplementary files (Rummagene). Names were converted to human gene symbols, whatever the organism studied; row order is not kept.

Genes (537): AARSD1, ACIN1, ACTB, ACTG1, ACTR1A, AIFM1, AKAP1, AKIRIN1, ALDH1A2, ALDOA, AMD1, ANAPC11, ANP32A, ANP32B, ANP32E, AP2B1, AP2M1, APLP2, ARF3, ARFGAP2, ARID1A, ARL6IP1, ARPC3, ARPC5, ASNS, ATP1A1, ATP2A2, ATP5F1E, ATP5IF1, AURKA, B4GALT2, BAZ1B, BAZ2A, BCCIP, BIRC5, BSDC1, BSG, BTF3, BUB3, C11orf58, C19orf53, CAB39, CACYBP, CALM2, CALM3, CALR, CALU, CANX, CAPRIN1, CAPZB, CBX3, CBX5, CCAR1, CCDC137, CCNL2, CCT3, CCT5, CCT8, CD63, CDC25B, CDC37, CDCA5, CFAP298, CFL1, CHD4, CHPT1, CIZ1, CKAP5, CLIC1, CLN6, CLTA, CLTC, CNBP, COASY, COMT, COPG1, COPRS, COPZ1, COQ8A, CORO1C, COX4I1, COX5B, COX6B1, COX7B, COX7C, COXFA4, CRKL, CSDE1, CSNK1E, CSNK2A1, CTNNB1, CTTN, CYBA, CYCS, CYP51A1, DAZAP1, DCAF7, DDB1, DDIT4, DDX17, DDX21, DDX23, DDX24, DDX5, DEK, DENND5A, DHX15, DHX9, DIAPH1, DIRAS1, DKC1, DNAJA1, DNAJC5, DNAJC7, DYNLL1, DYNLL2, E2F4, EEF2, EI24, EIF2S2, EIF2S3, EIF3A, EIF3B, EIF3G, EIF3H, EIF3I, EIF3L, EIF3M, EIF4A2, EIF4B, EIF4EBP2, EIF4G1, EIF4G2, EIF4H, EIF5, EIF5A, EIF5B, ELAVL1, ELP2, ENO1, EPB41, ERH, ESPL1, ETF1, ETFA, EWSR1, EZH2, FAM120A, FAM53C, FANCG, FASN, FBL, FEN1, FKBP5, FLNA, FOXK1, FTL, FUS, G3BP1, G3BP2, GAPDH, GARS1, GCN1, GGA2, GLUL, GMNN, GNAS, GOLGA3, GOSR2, GPAA1, GPI, GRK6, GRN, GSPT1, GSR, GSTO1, GTPBP4, H3-3A, H3-3B, HDAC2, HDLBP, HIC2, HK1, HMGB2, HMGN2, HNRNPA2B1, HNRNPC, HNRNPD, HNRNPDL, HNRNPF, HNRNPH1, HNRNPK, HNRNPL, HNRNPM, HNRNPU, HNRNPUL1, HOXB9, HSP90AA1, HSP90AB1, HSPA5, HSPA9, HSPD1, HSPE1, HSPH1, HUWE1, HYOU1, IARS1, IDH3B, IGF2BP1, ILF3, ILRUN, IQSEC1, KANSL3, KARS1, KDM2A, KIF2C, KMT5A, KPNB1, KRT10, LARP1, LAS1L, LASP1, LBR, LDHA, LDHB, LETMD1, LMNB1, LRRC59, LTBP4, LUC7L2, MAPRE1, MATR3, MAZ, MCM3, MCM3AP, MDH2, MDN1, MED24, METAP2, MFN2, MKI67, MKRN1, MLF2, MLXIP, MMADHC, MORF4L1, MORF4L2, MRPS25, MSN, MT-CO1, MT-ND6, MTHFD2, MTPN, MYADM, MYH10, MYL12B, MYL6, NACC1, NAP1L1, NAP1L4, NARF, NARS1, NASP, NDUFA1, NDUFA12, NDUFB8, NDUFB9, NDUFC2, NDUFV1, NEDD8, NEDD8-MDP1, NELFCD, NME1-NME2, NMT1, NONO, NOP14, NPM1, NSD2, NSUN2, NUCKS1, NUDC, NUP205, NUP214, NUP85, NUP93, NUP98, OCIAD1, ODC1, OGT, OS9, P4HB, PABPC1, PARP1, PCBP1, PCBP2, PCMT1, PCNP, PDCD6, PDIA4, PDIA6, PEBP1, PFDN2, PFDN5, PGK1, PHB1, PHC2, PIGS, PIM3, PKM, PKP4, PLEKHB2, PLEKHJ1, POLR1G, POLR2E, POLR2H, PPA1, PPIG, PPIH, PPP1CB, PPP1CC, PPP2R5C, PPP6R1, PRDX1, PRDX2, PRKDC, PRPS1, PSAP, PSMA3, PSMA4, PSMA7, PSMB2, PSMB3, PSMC2, PSMC3, PSMD2, PSMD4, PSMG1, PTGES3, PTMA, PTP4A2, PTTG1, QKI, RAB10, RACK1, RAD21, RAD23B, RAN, RANBP1, RAPGEF1, RBBP4, RBBP7, RBM14-RBM4, RBM17, RBM28, RBM39, RBMX, RCC1, RCCD1, REEP4, RFC4, RHOA, RNF114, RPL13, RPL13A, RPL17, RPL17-C18orf32, RPL22, RPL23, RPL24, RPL26, RPL27A, RPL28, RPL34, RPL35, RPL36, RPL37A, RPL38, RPL4, RPL5, RPL8, RPL9, RPLP0, RPN1, RPN2, RPS10-NUDT3, RPS11, RPS14, RPS15, RPS16, RPS18, RPS19, RPS2, RPS20, RPS21, RPS27, RPS3, RPS5, RPS6, RPS6KB2, RPS8, RPS9, RRM1, RSL1D1, SAFB, SAFB2, SAP18, SARS1, SCD, SDF2L1, SEC11A, SEH1L, SEM1, SEPTIN2, SEPTIN8, SEPTIN9, SERBP1, SERF2, SERP1, SF1, SF3A3, SF3B1, SF3B2, SF3B3, SFPQ, SFXN1, SHISA5, SLC1A5, SLC25A22, SLC25A3, SLC35A2, SLC6A8, SLIRP, SMAP2, SMARCC1, SMARCE1, SMC1A, SMG7, SNRNP200, SNRPB, SNRPD2, SOD1, SON, SORT1, SQSTM1, SRPRA, SRRM2, SRRT, SRSF1, SRSF3, SRSF5, SRSF9, SSB, SSBP1, SSR1, SSU72, STARD7, STIP1, STMN1, STT3A, SUB1, SUMO3, SUN1, SUPT5H, SYNCRIP, TAF15, TAF6, TALDO1, TARDBP, TARS1, TBC1D13, TCOF1, TCP1, TESK1, TFDP1, TFG, TGOLN2, THRA, THRAP3, TLN1, TM9SF3, TMBIM6, TMED9, TMEM259, TMSB10, TOMM20, TOMM5, TOP2A, TOP2B, TPT1, TRA2B, TRIM28, TUBA1C, TUT1, TXLNA, TXN, TXNRD1, UAP1, UBA2, UBA52, UBAP2L, UBB, UBC, UBE2D2, UBE2L3, UBP1, UFD1, UQCRH, UROD, USP22, VAMP2, VAT1, VDAC1, VDAC3, WDR1, WDR26, WDR4, WDR77, WDR82, WWP2, XPO1, XPO5, XPO7, XRCC5, YARS1, YKT6, YTHDF1, YWHAE, YWHAG, ZC3H15, ZDHHC18, ZDHHC7, ZFP36L2, ZFR, ZMAT2, ZNF146, ZNF207, ZNF664
Column: 41467_2023_42547_MOESM4_ESM.xlsx-TDP-43_binding_genes-Unnamed_1; 41467_2023_42547_MOESM4_ESM.xlsx-TDP-43_binding_genes-Unnamed_7
Caption: Source Data

Genes (68): ACTB, ACTG1, ACTR1A, AP2B1, AP2M1, ATP2A2, ATP5F1E, CALM2, CALM3, CLTA, CLTC, COX4I1, COX5B, COX6B1, COX7B, COX7C, COXFA4, CSNK1E, CSNK2A1, CTNNB1, CYBA, CYCS, FUS, GAPDH, GNAS, HDAC2, HNRNPA2B1, HSPA5, MATR3, MFN2, NDUFA1, NDUFA12, NDUFB8, NDUFB9, NDUFC2, NDUFV1, NUP205, NUP214, NUP85, NUP93, NUP98, POLR2E, POLR2H, PSMA3, PSMA4, PSMA7, PSMB2, PSMB3, PSMC2, PSMC3, PSMD2, PSMD4, SEH1L, SEM1, SOD1, SQSTM1, SRSF3, STIP1, TARDBP, TUBA1C, TXN, UBA52, UBB, UBC, UBE2L3, UQCRH, VDAC1, VDAC3
Column: 41467_2023_42547_MOESM4_ESM.xlsx-TDP-43_binding_genes-Unnamed_2
Caption: Source Data

Genes (485): ABCF1, ACBD6, ACP1, ACTR2, ACTR3, ADAMTSL4, AGO1, AGO2, AHDC1, AIG1, ALDOC, ANAPC15, ANKHD1, ANXA1, ANXA2, ARAP3, ARPC4-TTLL3, ARPP19, ASL, ATAD3B, ATP1B3, ATP5F1B, ATP5F1C, ATP5MC2, ATP5MC3, ATP5MF, ATP5MF-PTCD1, ATP5MG, ATP5MJ, ATP5PD, ATP5PO, ATP6V0A1, AURKB, B2M, BCAT1, BCL2L1, BCL7A, BHLHE40, BMS1, BST2, BUB1, BZW2, C6orf89, C9orf78, CABIN1, CBFA2T3, CCDC47, CCDC9, CCNB1, CCNG1, CCT4, CCT7, CD46, CD59, CDC16, CDC42SE1, CDC45, CDCA8, CFAP298-TCP10L, CHCHD2, CHMP4A, CHMP4B, CLNS1A, CMAS, CMPK1, CNOT11, COPA, COX5A, COX6C, CPED1, CRY2, CSNK1D, CSNK2B, CTCFL, CTSL, CUL3, DAP3, DCTD, DCTN5, DCXR, DDX39A, DDX39B, DDX55, DENR, DGCR2, DGCR8, DGKQ, DHCR24, DLD, DNAJC11, DNAJC2, DNAJC21, DNM2, DNMT1, DOT1L, DR1, DYNC1H1, EEF1A1, EEF1E1, EEF1G, EGFL7, EID1, EIF1, EIF1AD, EIF1AX, EIF3D, EIF3E, EIF3J, EIF3K, EIF4A1, EMC1, EMC10, EPRS1, ERGIC1, ERP29, ESYT1, ETFB, EXOSC10, F11R, FAM222B, FBRSL1, FBXO11, FCHO1, FDFT1, FDPS, FEM1A, FERMT3, FKBP1A, FOXJ3, FRMD8, FTH1, FXYD5, GAB2, GAB3, GALNT2, GANAB, GDI2, GHITM, GINS2, GMPS, GNAI3, GRAP2, GRSF1, GSTK1, GTPBP1, H1-2, H2AC11, H2AC17, H2AC6, H2AZ2, H2BC11, H2BC12, H2BC15, H2BC21, H2BC5, H2BC8, H4C8, HADHA, HAPSTR1, HBE1, HBG1, HBZ, HDAC1, HDAC7, HDDC2, HEMGN, HGS, HINT1, HIPK1, HMBS, HMGA1, HMGCS1, HMGN1, HNRNPA1, HNRNPH3, HOOK1, HOXB4, HPCAL1, HSP90B1, HSPA8, HSPE1-MOB4, HSPG2, IARS2, IER2, IFITM1, IGF2R, IGFBP4, ILF2, INCENP, INSIG1, ITGB1, IVNS1ABP, JMJD6, JPT2, JUND, JUP, KAT2A, KDM3B, KIAA0319L, KIF2A, KIF5B, LARP4B, LARS1, LCP1, LDB1, LDLR, LENG8, LETM1, LOC112694756, LONP1, LRPPRC, LSM4, LSM7, LSM8, LSS, LUC7L3, MACROH2A1, MADD, MAFG, MAGEA12, MAP2K1, MAPK14, MAPKAPK2, MAT2A, MCFD2, MCM6, MCM7, MCTS1, MDK, MEAF6, MED15, METTL5, MICOS10, MICOS10-NBL1, MLLT6, MPP1, MRFAP1, MRPL21, MRPL27, MRPS21, MT-ATP6, MT-CO2, MT-CO3, MT-ND2, MT-ND4, MT-ND4L, MTDH, MTHFR, MVB12A, MYB, MYC, MYL12A, NACA, NADK, NCBP2, NCBP2AS2, NCKAP1, NCOR1, NCOR2, NDUFA13, NDUFC2-KCTD14, NDUFS5, NDUFS6, NEU3, NFE2L1, NGLY1, NME1, NMU, NOAZFP, NOP56, NPEPPS, NR1H2, NRDC, NUCLEOLIN, NUDT4, NUFIP2, NUP153, NUP210, NUS1, OAZ1, OSBPL7, PA2G4, PABIR2, PAFAH1B2, PAICS, PAK4, PARK7, PCM1, PDAP1, PDCD10, PDE4DIP, PDHA1, PDIA3, PDLIM5, PDPR, PDS5A, PEX5, PFN1, PGGHG, PGRMC2, PHF5A, PI4KA, PICALM, PIEZO1, PILRB, PIM1, PKD1, PLK1, PNP, POLE3, POLR2F, POLR3A, POLR3K, POM121, POM121C, POMP, PPIL2, PPME1, PPP1R15A, PPP2CB, PPP4R1, PRAME, PRDX6, PRMT1, PRPF40A, PRRC2C, PSD4, PSMA1, PSMD14, PTBP1, PTBP3, PTK2, PTMS, PTPN1, PURB, PUS7, QSOX2, R3HDM4, RAB27A, RALBP1, RASSF1, RBM25, RBM42, RCOR1, RETREG3, REXO2, RHOT2, RNF10, RPL10, RPL11, RPL14, RPL15, RPL18, RPL18A, RPL19, RPL23A, RPL27, RPL30, RPL32, RPL35A, RPL36A, RPL36A-HNRNPH2, RPL41, RPL6, RPL7, RPL7A, RPLP2, RPS12, RPS15A, RPS23, RPS24, RPS25, RPS27A, RPS28, RPS29, RPS3A, RPS4X, RREB1, RTN4, RUNX1, SAMD1, SEC16A, SEC61G, SEMA4C, SEPTIN11, SET, SKP1, SLC25A37, SLC29A1, SLC38A2, SLC39A13, SLC39A3, SLTM, SMAD3, SMARCC2, SMIM7, SMS, SNAP29, SNRPA, SNRPC, SNRPD1, SNRPE, SNX3, SPN, SREBF1, SREBF2, SRF, SRGN, SRP14, SRP68, SRP72, SRRM1, SRSF11, SRSF2, SRSF7, SSX1, SSX2IP, STAT3, STAT5A, STAT5B, STK11, STYXL1, SUPT6H, TAL1, TBC1D22B, TBCA, TCEA1, TCF25, TET3, TFRC, TIMM17A, TIMM50, TIMP1, TLNRD1, TMC6, TMEM101, TMEM214, TNFRSF1B, TNNT1, TOMM6, TOMM7, TOP3B, TOR1AIP2, TPI1, TPM3, TPR, TPX2, TRIM44, TRIP12, TRMT112, TTLL3, TUBA1B, TUBB, TXNIP, TYMS, U2AF1, U2SURP, UBAC1, UBE2L6, UBE4B, UBN1, UBR4, UGGT1, UHMK1, UQCRB, URB1, USP48, USP9X, VDAC2, VEGFA, VIM, VPS37C, VRK3, WARS1, WEE1, WSB1, XRCC6, YBX1, YES1, YME1L1, ZBTB42, ZC3H11A, ZNF106, ZNF595, ZNFX1
Column: 41467_2023_42547_MOESM4_ESM.xlsx-TDP-43_binding_genes-jVenn_data_Fig_9a
Caption: Source Data

Genes (1324): AARS1, AARS2, AATF, ABCD4, ABCF2, ABHD14A, ABLIM1, ABR, ACADM, ACAT1, ACBD3, ACOT7, ACTMAP, ACTR10, ADAR, ADCK2, ADCY9, ADD1, ADIPOR2, ADISSP, ADNP, ADPGK, ADRM1, AEN, AFDN, AGPAT1, AGRN, AHCY, AHCYL1, AHSA1, AIF1L, AIMP1, AIRIM, AK2, AKAP8L, AKIP1, AKIRIN2, AKR7A2, AKT1, ALDH18A1, ALDH2, ALDH3A2, ALDH9A1, ALG12, ALG5, ALKBH7, AMOT, AMZ2, ANAPC13, ANAPC7, ANKRD13C, ANKRD27, ANKRD40, ANKS6, ANXA11, AP1B1, AP2A2, AP3S2, APEH, APEX1, APH1A, API5, APMAP, APP, APTX, ARCN1, ARF1, ARF4, ARF5, ARFIP2, ARHGAP1, ARHGAP35, ARHGAP8, ARHGDIA, ARHGEF18, ARIH1, ARIH2, ARL2BP, ARL3, ARL6IP5, ARMC1, ARMC5, ARPC4, ARPC5L, ARRB2, ASIC1, ASPH, ASPNAT, ATAD3A, ATG5, ATG9A, ATP13A1, ATP5F1A, ATP5MC1, ATP5MK, ATP5PF, ATP6AP1, ATP6V0B, ATP6V0C, ATP6V1D, ATP6V1G1, ATPAF1, ATXN7L3B, AZIN1, B4GALT1, B4GAT1, B9D1, BABAM1, BABAM2, BACC1, BAHCC1, BANF1, BAP1, BATF3, BCAS3, BCL2L2, BCOR, BCORL1, BET1L, BEX2, BEX3, BEX4, BIN1, BLCAP, BLMH, BLTP2, BLVRA, BLVRB, BOD1, BOLA3, BORCS6, BPNT2, BRD2, BRD4, BRD8, BRD9, BRIX1, BRMS1, BTBD1, BUD23, C12orf57, C18orf21, C19orf25, C1orf52, C21orf58, C2CD2L, C6orf62, C8orf88, CABLES1, CACUL1, CALM1, CAMTA2, CANT1, CAP1, CAPN2, CAPNS1, CASP3, CBFB, CBS, CBX1, CBX6, CBY1, CCDC117, CCDC12, CCDC85C, CCDC97, CCHCR1, CCNB1IP1, CCNC, CCND2, CCNF, CCNK, CCS, CCT6A, CD164, CD2BP2, CD47, CDC123, CDC20, CDC25A, CDC27, CDCA7, CDK16, CDK18, CDK4, CDKN1B, CDKN2A, CDR2L, CDV3, CEBPB, CEBPG, CELF1, CENPB, CENPX, CERK, CERS2, CERS5, CFL2, CGGBP1, CHAF1A, CHAF1B, CHD8, CHERP, CHMP1A, CHMP5, CHP1, CHTOP, CHUK, CHURC1, CHURC1-FNTB, CIAO1, CIRBP, CISD2, CITED2, CKS1B, CLIC4, CLINT1, CLN3, CLPB, CLSTN1, CLUH, CNDP2, CNN2, CNOT1, CNOT12, CNOT3, CNOT9, CNPY2, COA4, COA6, COIL, COL18A1, COMMD6, COMMD7, COPE, COPS3, COPS4, COPS7A, COQ4, CORO7, COX10, COX11, COX15, COX16, COX7A2, CPE, CPSF2, CPSF3, CPSF4, CPSF6, CPVL, CREBZF, CRELD2, CRK, CRTC1, CRTC2, CSK, CSNK1A1, CSNK1G2, CSTB, CSTF3, CTCF, CTDNEP1, CTDSP2, CTNNA1, CTNNAL1, CTSB, CTXN1, CUL4B, CWC15, CXXC1, CYREN, CYSTM1, DAD1, DBN1, DBNDD2, DBNL, DCAF12, DCAF15, DCAKD, DCTN1, DCTN3, DDA1, DDX19B, DDX3X, DDX41, DDX46, DDX50, DEAF1, DEGS1, DENND4B, DEPDC1, DESI1, DESI2, DGKZ, DGUOK, DHCR7, DHFR, DHRS7, DHX34, DHX37, DLGAP4, DLL3, DMPK, DNAAF5, DNAJA2, DNAJB11, DNAJB2, DNTTIP1, DPH2, DPY30, DUS3L, DUSP11, DUSP3, DUSP9, DVL2, DYNC2I2, DYNLRB1, E2F1, EBPL, ECD, ECH1, ECHS1, EDC3, EDC4, EEF1A2, EFHD1, EFHD2, EFTUD2, EHMT1, EIF2A, EIF2AK1, EIF2S1, EIF4E2, EIF4EBP1, ELAC2, ELL, ELOB, ELOC, ELOF1, ELOVL1, ELOVL5, ELP6, EMC8, EMD, EMG1, ENAH, ENOPH1, ENTREP3, EOLA2, EPHA2, EPS15L1, ERAL1, ERBB2, ERCC2, ERF, ERG28, ERLIN1, EXOC2, EXOSC3, EXOSC8, EZR, FAF1, FAF2, FAM162A, FAM168A, FAM168B, FAM171A1, FAM174C, FAM199X, FAM204A, FAM216A, FAM219A, FAM53B, FANCA, FANCI, FAU, FBH1, FBLN1, FBXL15, FBXO22, FBXO31, FBXO7, FBXO9, FBXW2, FGFR1, FGFR4, FGFRL1, FHL1, FHL2, FIS1, FKBP10, FKBP2, FKBP4, FKBP8, FLOT2, FLYWCH2, FN3KRP, FOXM1, FOXRED2, FRAT2, FUNDC2, FXN, FXR2, FYN, GAK, GALNT11, GART, GAS1, GATA6, GATAD2A, GATAD2B, GATC, GATD3, GBF1, GDE1, GET4, GFER, GGCT, GID8, GINS1, GLO1, GNA12, GNB1, GNL3L, GNPNAT1, GOLGA7, GOLM1, GORASP2, GOT1, GPATCH4, GPKOW, GPS1, GPS2, GPSM1, GPX3, GRAMD1A, GRB2, GRHPR, GRIN2D, GRINA, GSTA4, GSTP1, GTF2F1, GTF2IRD1, GTF3C2, GTF3C5, GTF3C6, GTPBP2, GUK1, H1-0, H1-10, HACD3, HACL1, HARS1, HAUS5, HAX1, HBS1L, HCFC1, HDGFL2, HDIP1, HEBP2, HERPUD1, HES6, HEY1, HIF1AN, HIGD2A, HK2, HLA-E, HMCES, HMGA2, HMGN5, HMGXB3, HNRNPA3, HNRNPAB, HNRNPH2, HNRNPUL2, HOXA5, HOXA9, HOXB6, HOXD9, HPS6, HSBP1, HSD17B10, HSD17B12, HSF1, HSF2, HTATSF1, ICMT, ID1, ID2, IDH1, IDH2, IDH3A, IER5, IFFO1, IFI30, IFT25, IGF2BP2, IGFBP2, IMMT, IMP4, IMPDH2, INTS10, INTS14, INTS3, IP6K2, IPO13, IPO5, IPO9, IQGAP1, IRAK1, IRF2BP2, IRS4, ISG20L2, ISOC1, ITGB1BP1, ITGB3BP, ITM2C, ITPA, JPT1, JRK, JUN, KAT8, KATNB1, KCTD15, KCTD2, KDELR1, KDELR2, KDM1A, KDM2B, KDM4A, KDM5C, KHDRBS1, KHSRP, KIAA1191, KIF18B, KIF22, KIFC1, KLC1, KLC2, KLHL22, KLHL9, KMT2D, KNOP1, KPNA2, KPNA3, KPNA6, KRR1, KXD1, L3MBTL2, LAGE3, LAMC1, LAMTOR4, LAPTM4B, LCMT1, LEPROTL1, LGMN, LIG3, LIMD1, LLGL1, LMAN2, LMAN2L, LMBR1, LMNA, LMNB2, LOC102724560, LPCAT1, LRFN1, LRP5, LRR1, LRRC14, LRRC47, LTV1, LYAR, LYPLA1, LZTS3, MACROD1, MACROH2A2, MAD2L1BP, MAF1, MAGED2, MANBAL, MAP1LC3B, MAP2K3, MAP2K7, MAP4, MAPK1IP1L, MAPKAPK3, MAPKAPK5, MAPRE2, MARCHF5, MARCKS, MARCKSL1, MARS1, MAVS, MAX, MBD6, MBOAT2, MCAT, MCL1, MCM5, MCRIP2, MCUR1, MDC1, MED29, MED8, MED9, MEGF8, MESD, METTL16, METTL17, MFAP1, MFF, MGAT5, MGRN1, MIB2, MICU1, MID1IP1, MIEF1, MINPP1, MIS18A, MKKS, MKNK2, MKRN2, MLEC, MOGS, MPP2, MPRIP, MPST, MPZL1, MRFAP1L1, MRPL11, MRPL14, MRPL16, MRPL18, MRPL19, MRPL2, MRPL33, MRPL38, MRPL40, MRPL43, MRPL46, MRPL47, MRPL49, MRPL50, MRPL54, MRPS10, MRPS12, MRPS18C, MRPS24, MRPS26, MRPS30, MRPS34, MRPS35, MRPS6, MRRF, MRTFA, MRTO4, MSH2, MSH6, MSI1, MSI2, MSL1, MT-ND5, MTA1, MTA2, MTCH1, MTF2, MTHFD1, MTMR1, MTSS2, MTX2, MYBBP1A, MYCBP, MYL6B, MZT2B, NAA50, NAPA, NAT10, NAT14, NAT9, NAXE, NBDY, NCAPD3, NCAPG2, NCAPH, NCAPH2, NCDN, NCK2, NCKIPSD, NCOA5, NCS1, NDC1, NDOR1, NDUFA10, NDUFA5, NDUFAF3, NDUFB10, NDUFB2, NDUFB5, NDUFB6, NDUFS3, NDUFS8, NECTIN2, NF2, NFATC4, NFKBIB, NFKBIL1, NFRKB, NFYC, NGRN, NHERF2, NHP2, NICOL1, NIFK, NIP7, NIPA2, NIPSNAP1, NIT1, NKD2, NKIRAS2, NME6, NOL7, NOLC1, NOP16, NOP58, NOTCH2, NPC2, NPLOC4, NPM3, NPRL3, NPTX1, NRARP, NRAS, NRBP1, NRGN, NRN1, NRP2, NSA2, NSMCE1, NSUN5, NT5C3B, NTMT1, NUB1, NUDT16, NUMBL, NUP133, NUP62, NUP88, NUTF2, NXF1, NXPH4, OAF, OAZ2, OBI1, OCEL1, ORC1, OSBP, OSBPL2, OSTC, OTUB1, P3H4, PABPC4, PABPN1, PACSIN2, PAF1, PAGR1, PALLD, PANX2, PAPOLA, PARG, PAXIP1, PCCB, PCED1A, PCNA, PDCL3, PDHB, PDLIM7, PDRG1, PDXK, PDXP, PEDS1, PEF1, PELP1, PEPD, PES1, PEX10, PEX19, PFAS, PFKFB3, PFKP, PFN2, PGAP6, PGM1, PGRMC1, PHB2, PHF13, PIAS3, PIAS4, PIGT, PIP4K2C, PITHD1, PITPNA, PITRM1, PJA1, PKN3, PLCG1, PLD3, PLEKHM2, PLPPR2, PLS3, PNMA1, PNMA8A, PNN, PODXL2, POFUT1, POLB, POLR1D, POLR2A, POLR2B, POLR2D, POLR2G, POLR2K, POLR3C, POLRMT, POMGNT1, POP1, POU4F1, PPAT, PPIA, PPID, PPIE, PPIF, PPM1F, PPM1G, PPP1CA, PPP1R15B, PPP1R2, PPP1R7, PPP1R9B, PPP2R1A, PPP2R1B, PPP2R2D, PPP4C, PPP5C, PPP6C, PRC1, PRDX3, PRDX4, PREP, PRKAG1, PRKAR1A, PRKAR1B, PRKCD, PRKCSH, PRKRA, PRMT2, PRMT3, PRMT5, PRMT6, PRNP, PRP4K, PRPF19, PRPF38A, PRPF4, PRPF8, PRR7, PSAT1, PSIP1, PSMA5, PSMB5, PSMC5, PSMD1, PSMD11, PSMD6, PSMD9, PSMF1, PTDSS1, PTDSS2, PTGES2, PTGES3L-AARSD1, PTPN11, PTPRA, PTPRF, PTS, PTTG1IP, PUF60, PVR, PWP1, PWP2, PXMP2, PYCR1, PYCR2, PYURF, QARS1, QDPR, RAB11B, RAB11FIP5, RAB1B, RAB2A, RAB4A, RAB5B, RAB5C, RAB7A, RAB8A, RABEPK, RABGGTA, RAC3, RAD23A, RAD51AP1, RAD54L, RAD54L2, RAD9A, RAF1, RALA, RANBP3, RANGAP1, RANGRF, RAP1A, RARS1, RAVER1, RBFA, RBIS, RBM10, RBM3, RBM34, RBM4, RBM8A, RBX1, RCC2, RCN1, RCN2, RDH11, RDX, RELA, REPIN1, RETREG2, REX1BD, RFC2, RFC3, RFLNB, RFWD3, RFX5, RFXANK, RHOB, RHOG, RITA1, RMI2, RNASEK, RNF113A, RNF123, RNF126, RNF138, RNF166, RNF181, RNF19B, RNF7, RNPS1, RPA1, RPAIN, RPE, RPF1, RPF2, RPIA, RPL3, RPL36AL, RPRD1A, RPS10, RPS13, RPUSD4, RRBP1, RRP15, RRP1B, RRP7A, RRS1, RSL24D1, RTCA, RTF2, RTL10, RTL8B, RTN3, RWDD1, S100A11, SAE1, SAMD4B, SAP130, SAP30BP, SARAF, SCAF4, SCAND1, SCAP, SCARB1, SCML1, SCOC, SCRN1, SCYL1, SDC2, SDR39U1, SEC11C, SEC13, SEC14L1, SEC24C, SEC61A1, SEC62, SELENOH, SELENOK, SELENOW, SEPTIN7, SERPINB6, SERPINH1, SETD5, SF3A1, SGTA, SH2B1, SH3PXD2B, SHC1, SHMT1, SIGMAR1, SIVA1, SKP2, SLAIN1, SLBP, SLC16A1, SLC19A1, SLC20A1, SLC25A13, SLC25A17, SLC25A23, SLC25A28, SLC25A44, SLC25A46, SLC2A1, SLC30A5, SLC35B4, SLC37A4, SLC38A10, SLC39A1, SLC39A6, SLC39A8, SLC41A3, SLC4A2, SLC6A15, SLC7A1, SLC7A5, SLU7, SLX9, SMC3, SMC4, SMG5, SMIM19, SMIM30, SMNDC1, SNAP47, SNF8, SNRNP70, SNRPA1, SNRPB2, SNRPG, SNU13, SNX11, SNX12, SNX17, SNX5, SOX4, SP1, SPART, SPCS3, SPEN, SPG21, SPOP, SPRTN, SPTBN1, SRI, SRM, SRPRB, SRRD, SRSF10, SRSF4, SSR3, SSRP1, ST3GAL4, ST6GALNAC6, STAG2, STARD3, STAU1, STC2, STEEP1, STIM1, STK16, STK25, STK26, STMN3, STRAP, STUB1, STX10, STXBP2, SUGT1, SUMF2, SUMO1, SUN2, SUPT4H1, SURF4, SVBP, SVIP, SYNGR1, SYNJ2BP-COX16, SYVN1, TAB1, TACO1, TADA3, TAF1D, TAF7, TAF9, TBC1D14, TBX1, TCEA2, TCEAL4, TCEAL9, TCF19, TDP2, TERF2IP, TEX261, TFDP2, TGIF2, THAP11, THOC5, THOP1, THUMPD3, TIA1, TIAL1, TIMCC, TIMM10B, TIMM13, TIMM23, TIMM8B, TIMM9, TIMMDC1, TIMP3, TIPIN, TJAP1, TLE3, TMCO1, TMED10, TMED2, TMEM106C, TMEM109, TMEM123, TMEM126B, TMEM134, TMEM179B, TMEM18, TMEM184B, TMEM203, TMEM230, TMEM248, TMEM250, TMEM39A, TMEM59, TMEM9, TMEM97, TMPO, TNIP1, TNPO2, TNRC18, TOB2, TOLLIP, TOMM22, TOMM34, TOMM70, TOP1, TOP1MT, TOPBP1, TOR3A, TP53, TP53I11, TPD52L2, TPM1, TRAF2, TRAFD1, TRAIP, TRAM1, TRAP1, TRAPPC6A, TREX2, TRIM24, TRIM65, TRIM8, TRIP13, TRIP6, TRIR, TRMT10C, TRMU, TSC22D3, TSC22D4, TSFM, TSPAN12, TSPAN17, TSPAN6, TSPAN7, TSR1, TST, TTC1, TTK, TTL, TUB, TUBB4B, TUBE1, TUBG1, TUSC2, TXN2, TXNL1, TYK2, U2AF2, UBE2A, UBE2E1, UBE2G1, UBE2G2, UBE2N, UBE2O, UBE2R2, UBE2V2, UBE3C, UBFD1, UBL4A, UBL7, UBQLN1, UBR7, UBTF, UBXN1, UCHL1, UCHL5, UCK2, UFM1, UIMC1, UNC119B, UNC13B, UNC5B, UNK, UQCC2, UQCC5, UQCC6, UQCR11, UQCRC1, UQCRC2, UQCRQ, URI1, UROS, USE1, USF1, USF2, USO1, USP1, USP14, USP19, USP21, USP25, USP7, UTP14A, VAC14, VCL, VGLL4, VKORC1L1, VPS25, VPS26B, VPS37B, WASF1, WASF2, WASF3, WBP1, WBP2, WDR41, WDR45, WDR45B, WDR6, WDR62, WDR83OS, WIPI2, WLS, WRAP53, WTAP, XBP1, XPO6, XTBD1, YDJC, YIF1A, YIF1B, YRDC, YTHDC1, YWHAB, YWHAH, YWHAQ, YWHAZ, YY1AP1, ZBED5, ZBTB18, ZC3H4, ZC3H7B, ZDBF2, ZDHHC3, ZDHHC8, ZDHHC9, ZFTA, ZIC2, ZMYM3, ZMYND19, ZNF205, ZNF24, ZNF276, ZNF282, ZNF32, ZNF358, ZNF410, ZNF444, ZNF503, ZNF512B, ZNF592, ZNF692, ZNF703, ZNF764, ZNF768, ZNHIT6, ZRANB2, ZYX
Column: 41467_2023_42547_MOESM4_ESM.xlsx-TDP-43_binding_genes-Unnamed_6
Caption: Source Data

Genes (355): AARS1, AATF, ABCF1, ABT1, ACO1, ADAR, ADD1, AGGF1, AGO1, AGO2, AIMP1, AKAP1, AKAP8, AKAP8L, ALYREF, APOBEC3C, AQR, ASCC1, ATP5F1C, ATXN1, ATXN2, AUH, BCCIP, BCLAF1, BOLL, BOP1, BUD13, CALR, CASC3, CCAR1, CCAR2, CCDC124, CCDC86, CCNL1, CDC40, CEBPZ, CELF1, CIRBP, CKAP4, CMTR1, CNOT4, CNOT7, CORO1A, CPEB1, CPEB4, CPSF6, CPSF7, CSTF1, CSTF2, CSTF2T, DAZ3, DAZAP1, DDX1, DDX19B, DDX20, DDX21, DDX24, DDX27, DDX28, DDX3X, DDX3Y, DDX42, DDX47, DDX5, DDX51, DDX52, DDX55, DDX59, DDX6, DEAF1, DGCR8, DHX29, DHX30, DHX33, DKC1, DNAJC17, DNAJC2, DNAJC21, DROSHA, EEF2, EFTUD2, EIF2S1, EIF2S2, EIF3A, EIF3D, EIF3G, EIF3H, EIF4A2, EIF4A3, EIF4B, EIF4G1, EIF4G2, EIF4H, ELAVL4, ESF1, ESRP1, ETF1, EWSR1, EXOSC5, EXOSC9, FAM120A, FASTKD1, FASTKD2, FASTKD4, FIP1L1, FKBP4, FMR1, FTO, FUBP1, FUBP3, FUS, FXR1, FXR2, G3BP1, G3BP2, GEMIN5, GLRX3, GNL3, GOLGB1, GPKOW, GRSF1, GRWD1, GTF2F1, HDGF, HLTF, HMGB1, HNRNPA0, HNRNPA1, HNRNPA2B1, HNRNPAB, HNRNPC, HNRNPCL1, HNRNPD, HNRNPDL, HNRNPF, HNRNPH1, HNRNPH2, HNRNPK, HNRNPL, HNRNPLL, HNRNPM, HNRNPU, HNRNPUL1, HSPD1, IGF2BP1, IGF2BP2, IGF2BP3, ILF2, ILF3, KHDRBS1, KHDRBS2, KHDRBS3, KHSRP, KIF1C, KRR1, LARP1, LARP4, LARP7, LIN28B, LSM11, LSM4, MAGOH, MAK16, MARK2, MATR3, MBNL1, METAP2, MSI1, MSI2, MTPAP, NAA15, NCBP2, NELFE, NFX1, NIP7, NIPBL, NKRF, NOL12, NOLC1, NONO, NOVA1, NPM1, NSUN2, NUFIP2, NUP35, NUP42, NUSAP1, NXF1, PA2G4, PABPC1, PABPC3, PABPC4, PABPN1, PABPN1L, PARN, PCBP1, PCBP2, PCBP3, PCBP4, PES1, PHF6, PKM, PNN, PNPT1, POLK, POLR2G, PPIG, PPIL4, PPP1R8, PRPF4, PRPF6, PRPF8, PRR3, PRRC2C, PSIP1, PSPC1, PTBP1, PTBP3, PUF60, PUM1, PUM2, PUS1, QKI, RACK1, RALY, RAVER1, RBFOX2, RBFOX3, RBM14, RBM15, RBM15B, RBM17, RBM22, RBM23, RBM24, RBM25, RBM27, RBM34, RBM39, RBM4, RBM41, RBM45, RBM47, RBM4B, RBM5, RBM6, RBMS2, RBMS3, RBMX2, RC3H1, RCC2, RECQL, RECQL5, RO60, RPL23A, RPLP0, RPS10, RPS11, RPS19, RPS2, RPS24, RPS3, RPS3A, RPS5, RRP9, RTF1, SAFB, SAFB2, SART3, SBDS, SCAF4, SDAD1, SERBP1, SF1, SF3A3, SF3B1, SF3B4, SFPQ, SLBP, SLC4A1AP, SLTM, SMN1, SMNDC1, SND1, SNRNP200, SNRNP70, SNRPA, SRFBP1, SRP68, SRPK2, SRSF1, SRSF10, SRSF11, SRSF2, SRSF3, SRSF4, SRSF5, SRSF7, SRSF8, SRSF9, SSB, SSRP1, STAU1, STAU2, STIP1, SUB1, SUCLG1, SUGP2, SUPT6H, SUPV3L1, SYNCRIP, TAF15, TARDBP, TFIP11, TIA1, TIAL1, TNRC6A, TOE1, TRA2A, TRIM56, TRIP6, TRNAU1AP, TUFM, U2AF1, U2AF2, UBAP2L, UBE2L3, UCHL5, UNK, UPF1, UPF2, UTP18, UTP3, WDR3, WDR43, WRN, XPO1, XPO5, XRCC5, XRCC6, XRN1, XRN2, YBX3, YTHDC2, YWHAG, ZC3H11A, ZC3H8, ZCRB1, ZFC3H1, ZFP36, ZNF106, ZNF326, ZNF622, ZNF800, ZRANB2
Column: 41467_2023_42547_MOESM4_ESM.xlsx-RBP_expression_level-RBP_expression_level_used_to_downstream_analyse; 41467_2023_42547_MOESM4_ESM.xlsx-supplementary_fig_9-RBP_expression_level_in_K562_cells_for_further_analyse; 41467_2023_42547_MOESM4_ESM.xlsx-supplementary_fig_9-RBP_expression_level_in_HepG2_cells_for_further_analyse; 41467_2023_42547_MOESM4_ESM.xlsx-supplementary_fig_9-differentially_expressed_RBPs_across_cell_lines_for_further_analyse_HepG2_related_to_K562
Caption: Source Data

Genes (62): AGGF1, AKAP1, AQR, AUH, BUD13, CSTF2T, DDX3X, DDX52, DDX55, DDX6, DGCR8, DHX30, DROSHA, EFTUD2, FAM120A, FASTKD2, FASTKD4, FTO, FXR2, GRWD1, GTF2F1, HLTF, HNRNPA1, HNRNPK, HNRNPM, HNRNPU, HNRNPUL1, IGF2BP1, LARP4, LARP7, LIN28B, LSM11, NCBP2, NOLC1, PCBP1, PRPF8, PTBP1, RBFOX2, RBM15, RBM22, RPS3, SDAD1, SF3B4, SLTM, SMNDC1, SND1, SRSF1, SRSF7, SUPV3L1, TAF15, TIA1, TRA2A, U2AF1, U2AF2, UCHL5, UPF1, UTP18, WDR43, XRN2, YBX3, ZC3H11A, ZNF800
Column: 41467_2023_42547_MOESM4_ESM.xlsx-supplementary_fig_9_d_e-Performance_comparison_on_differentially_expressed_RBPs_in_K562_and_HepG2_cells; 41467_2023_42547_MOESM4_ESM.xlsx-exp_level_performance_corr-correlation_between_RBP_expression_level_and_dynamic_prediction_performance_of_HDRNet_Supplementary_Fig_9_c_f
Caption: Source Data

Paper: PMC10603054
